Source: Rummagene, which extracts columns of genes from supplementary tables. Genes are given as human symbols even where the study used another organism, and not in the table's order.

Genes (15): CDH13, CDKN2A, CDX2, EYA4, HOXA1, HOXA11, NEUROD1, NEUROD2, ONECUT2, OPCML, PTPRN2, RASSF1, SFRP1, TMEFF2, TWIST1
Column: oncotarget-08-33100.nxml--Official_symbol
Caption: AD and identified pivotal hypermethylated genes by using the MethyLight method [9]. We chose **1**  Gene name and function of the 16 loci studiedCDH13CDKN2ACDX2CYP2C35EYA4HOXA1HOXA11NEUROD1NEUROD2ONECUT2OPCMLPTPRN2RASSF1SFRP1TMEFF2TWIST1

Paper: PMC5464853
